Paper: PMC13715674
Gene lists read by software from the paper's tables and supplementary files (Rummagene). Names were converted to human gene symbols, whatever the organism studied; row order is not kept.

Column: ADVS-9999-e78509-s002.xlsx-Table_S11-Table_S11_Divergent_gene_clusters_identified_from_microglial_pseudotemporal_trajectories
Genes (6): BAG6, C6orf47, CLIC1, GPANK1, MSH5, PRB3

Column: ADVS-9999-e78509-s002.xlsx-Table_S13-Unnamed_1
Genes (6): C2, C3, C4A, C5, C6, C7
